Source: Rummagene, which extracts columns of genes from supplementary tables. Genes are given as human symbols even where the study used another organism, and not in the table's order.

Genes (8): HK2, GABARAPL1, JAG1, IGF1R, AKT1, SERPINE1, KLF5, KRT80
Column: v1.xml-Table_1-Gene

Paper: PMC13770956
